Paper: PMC7650534
Source: Rummagene, which extracts columns of genes from supplementary tables. Genes are given as human symbols even where the study used another organism, and not in the table's order.

Column: biomedicines-08-00408.nxml--Gene
Caption: (Figure 2a). A total of 22 proteins were considered important for the group separation (**Table 1**)  Altered proteins in intra synovial Flexor digitorium profundus (FDP) and extra synovial Peroneus tendon (PER) tendon grafts. ↑= Upregulated; ↓= Downregulated in FDP compared to PER. The accession number and molecular function are based on the UniProt database (http://web.expasy.org). * refers to human ortholog. Proteins with VIP (variable influence of projection) value > 1 are considered to be important/significant for separation between FDP and PERLGALS1POSTNH2AFJLMNASERPINH1 *PRELPIGHG1 *IGHG2 *COL1A2COL6A3 *DCNLUMFMODANXA1THBS4PPIACOL1A1SERPINF1Hba1 *SOD3COL6A2COL6A1COL12A1
Genes (18): ANXA1, COL12A1, COL1A1, COL1A2, COL6A1, COL6A2, DCN, FMOD, H2AJ, LGALS1, LMNA, LUM, POSTN, PPIA, PRELP, SERPINF1, SOD3, THBS4
